Paper: PMC5847490
Source: Rummagene, which extracts columns of genes from supplementary tables. Genes are given as human symbols even where the study used another organism, and not in the table's order.

Column: main.nxml--Gene_N
Caption: in details in DIB, which is a detailed analysis of the first part of **Table 1**  Distribution of the mutated disease genes by clinical diagnosisPTPN11SOS1BRAFRAF1SHOC2HRASMAP2K1MAP2K2KRASCBLNRASTotal
Genes (11): BRAF KRAS CBL SHOC2 HRAS NRAS MAP2K1 PTPN11 RAF1 MAP2K2 SOS1
